Paper: PMC9713421
Source: Rummagene, which extracts columns of genes from supplementary tables. Genes are given as human symbols even where the study used another organism, and not in the table's order.

Column: iyac158_supplemental_table_s9.xlsx-pvQTL_coloc_interac_dom_beta_re-Gene_symbol; iyac158_supplemental_table_s6.xlsx-annotate_pvQTL-Gene_symbol
Caption: PVL SNPs had interaction effects with at least 1 exposure (Supplementary Fig. 2 and **Supplementary Table 9**)  Click here for additional data file
Genes (117): ABCG8 ABO AFF1 AIF1 AK3 ANKRD55 APOA5 APOB APOC1 APOE ARHGEF3 BAK1 BCL3 BTN2A1 BUD13 BUD23 CABLES1 CDC123 CDKAL1 CEACAM16 CELSR2 CETP CHRNA3 CMIP CPNE4 CYP26A1 CYP7A1 DGKB DOCK7 DYNC2LI1 FADS2 FAIM2 FTO GALNT2 GC GCKR GIPR GSTA2 HAPLN4 HBS1L HFE HHEX HLA-B HLA-DQA1 HLA-DQA2 HLA-DQB1 HLA-DRA HMGCR HSPA1A IDE IGF2BP2 JAZF1 JMJD1C KLF14 LDLR LIPC LPA LPL MAFF MAMSTR MAP3K1 MEF2C MLXIPL MPP3 MYLIP NAT2 NECTIN2 NOTCH4 NPC1L1 PACSIN2 PAM PCSK9 PDE3B PLTP PMAIP1 PNPLA3 POR RER1 RHOF RNF182 SDCBP SEC16B SEC23A SEZ6L SH2B3 SIK3 SLC18A1 SLC30A10 SLC44A4 SNX17 SNX5 SOX7 STX1B SULT2A1 SYCP2L TAP2 TCF7L2 TERT TFAP2B TIMD4 TM6SF2 TMEM18 TMEM258 TNFAIP8 TOMM40 TRIB1 TRIM48 TSBP1 TXNL4B UGT2B7 VEGFA WFS1 WNT16 WNT9A XKR6 ZMIZ1 ZPR1
